Paper: PMC9611763 (part 1 of 2)
Source: Rummagene, which extracts columns of genes from supplementary tables. Genes are given as human symbols even where the study used another organism, and not in the table's order.

Column: mmc7.xlsx-Bovine_Control-Unnamed_1; mmc5.xlsx-Fig_3_Bovine_clusters-Unnamed_2
Caption: Multimedia component 7
Genes (161): ACTA2, ACTB, ACTN4, ACTR3, AHNAK, AK1, AKR1A1, ALDH9A1, ALDOA, ALDOC, ALYREF, ANP32A, ANXA8, ARCN1, ARHGDIA, BLVRB, CALM1, CALR, CALU, CCN1, CCN2, CFB, CFL1, CKAP4, CLSTN1, CLTA, COPB2, COPE, CTSV, DBI, EEF1A1, EEF1D, EIF4B, EIF5A, ENO1, ENPP2, ERP29, ERP44, EZR, FABP5, FLNB, FLNC, FSCN1, FSTL1, GANAB, GAPDH, GDF6, GDI1, GPI, GSN, GSTM2, H2AC14, H2AZ1, H2BC18, H3-7, H4C4, HDGF, HMGB1, HNRNPA1, HNRNPA2B1, HNRNPA3, HNRNPD, HNRNPK, HSP90AA1, HSP90AB1, HSPA5, HSPA8, HSPE1, HTRA1, IDH1, INHBA, LASP1, LDHA, LDHB, MAP4, MDH1, ME1, MIF, MMP2, MMP9, MSN, MYL6, NME2, NUCB2, NUCKS1, NUCLEOLIN, OAT, P4HB, PARK7, PCMT1, PDIA3, PDIA4, PDIA6, PEBP1, PFN1, PGAM1, PGD, PGK1, PGM1, PGM3, PKM, PLEC, PLOD1, PLOD2, PLOD3, PNP, PRDX1, PRDX2, PRDX4, PRDX5, PRDX6, PRKCSH, PTMS, PYGL, RBMX, RCN1, RCN3, RPL10A, RPL12, RPLP2, RPS12, RPS18, RPS21, RPS27A, RPS28, RPSA, RRBP1, RUSC1, S100A1, SCIN, SERPINE1, SET, SH3BGRL3, SOD1, SPP1, SRSF1, SRSF2, ST13, SULF2, SUMO2, TALDO1, TARS1, TIMP1, TKT, TPI1, TPM3, TPT1, TWSG1, TXNDC5, UBE2N, UGP2, VCAM1, VEGFA, VIM, YBX1, YWHAB, YWHAE, YWHAG, YWHAH, YWHAQ, YWHAZ

Column: mmc7.xlsx-Bovine_Control-Unnamed_2; mmc5.xlsx-Fig_3_Bovine_clusters-Unnamed_1
Caption: Multimedia component 7
Genes (127): ACAN, ADM, AEBP1, ANGPTL1, APP, ATP10A, ATP5F1A, B4GALT4, BMP1, C1QA, C1QB, C1QC, C1R, C3, C4A, C9, CAPN2, CD109, CD14, CHADL, CHI3L1, CHST11, CILP2, CLEC3A, CLEC3B, CLIC4, CLU, COL11A2, COL12A1, COL14A1, COL15A1, COL16A1, COL1A1, COL2A1, COL6A1, COL6A2, COL6A3, COL9A2, COL9A3, COMP, CPXM1, CSPG4, CYTL1, DCN, ECM1, EEF2, EFEMP1, EFEMP2, EFNA1, EMILIN1, EPYC, FBLN1, FBLN7, FN1, GDI2, GLG1, GOLIM4, GSTP1, H2AC6, HAPLN1, HAPLN3, HP, HSP90B1, IGFBP3, IGFBP6, LAMA4, LAMC1, LCN2, LECT2, LMNB2, LOXL3, LTBP2, LTBP4, LTF, LUM, MAN1A1, MATN1, MATN2, MATN3, MATN4, MELTF, MFAP2, MMP1, MMP14, MMP3, NAGA, NID2, OGN, OLFML3, ORM1, PCOLCE, PDGFRL, PGLYRP1, PLAUR, PLXDC2, PPIB, PRG4, PTMA, PXYLP1, QSOX1, RARRES2, RBP4, RNASE4, SCUBE2, SCUBE3, SCYL1, SDC4, SERPINE2, SERPING1, SERPINH1, SFPQ, SOD2, SOD3, SPARC, SUSD5, THBS1, THBS2, THBS4, TIMP2, TNC, TNFRSF11B, TNFRSF6B, VASN, VEZF1, VIT, WDR1, ZFR2

Column: mmc7.xlsx-Bovine_Control-Unnamed_3; mmc5.xlsx-Fig_3_Bovine_clusters-Unnamed_4
Caption: Multimedia component 7
Genes (31): ANXA1, ANXA2, B2M, CCDC80, CHRDL2, CNMD, COL3A1, EDIL3, EGFR, FBN1, FMOD, FRZB, GAS6, H1-3, IGF2, IGFBP4, IGFBP5, ITM2B, LGALS3, LOX, LOXL2, NPTX2, NT5E, PTGDS, SCG5, SDF4, SEMA3C, SMOC2, STC2, VCAN, ZXDC

Column: mmc7.xlsx-Bovine_Control-Unnamed_4; mmc5.xlsx-Fig_3_Bovine_clusters-Unnamed_3
Caption: Multimedia component 7
Genes (25): ADAMTSL4, C1S, CHAD, CLEC11A, CNPY2, COL12A1, COL5A1, DPYSL2, DSTN, HSPA1B, IGFBP7, LGALS1, LMNA, LMNB1, MFGE8, P4HA2, PCBP1, PPIA, RAN, S100A4, SERPINB1, TNFRSF12A, TXN, YIPF3, ZNF74

Column: mmc7.xlsx-Bovine_Control-Unnamed_5
Caption: Multimedia component 7
Genes (12): BGN, CD9, CGREF1, CTHRC1, DDAH1, FUBP1, GPC1, PROS1, RPS3, SCRG1, SRPX2, XYLT1

Column: mmc7.xlsx-Bovine_Control-Unnamed_6
Caption: Multimedia component 7
Genes (12): APOE, DDX39B, ELN, GRN, LTBP1, MGP, NEK11, NUCB1, PAM, PTX3, S100A2, TGFB2

Column: mmc7.xlsx-Bovine_Control-Unnamed_7
Caption: Multimedia component 7
Genes (9): AHSG, APOD, COL11A1, COL1A2, COL9A1, PLCD1, SMOC1, SPON1, UBA1

Column: mmc7.xlsx-Bovine_Control-Unnamed_8
Caption: Multimedia component 7
Genes (8): CAPG, CTSB, DAG1, FUT1, GALNT2, GOT2, RPS19, TMA7

Column: mmc7.xlsx-Bovine_Control-Unnamed_9
Caption: Multimedia component 7
Genes (5): ABI3BP, FKBP10, FKBP9, GREM1, MIA

Column: mmc7.xlsx-Bovine_C-Unnamed_1; mmc5.xlsx-Fig_3_Bovine_clusters-Unnamed_6
Caption: Multimedia component 7
Genes (255): ABI3BP, ACAN, ACTA2, ACTB, ACTN4, ACTR3, AEBP1, AHNAK, AK1, AKR1A1, ALDH9A1, ALDOA, ALDOC, ANP32A, ANXA8, ARCN1, ARHGDIA, ATP10A, B4GALT4, BLVRB, C1QA, C1QB, C3, C4A, C9, CALM1, CALR, CALU, CAPN2, CCN1, CCN2, CD109, CD14, CFL1, CGREF1, CHAD, CHADL, CHRDL2, CILP2, CLEC3A, CLEC3B, CLIC4, CLTA, CNPY2, COL12A1, COL16A1, COL6A3, COL9A2, COL9A3, COMP, COPB2, COPE, CTHRC1, CTSB, CTSV, CYTL1, DBI, DCN, DDAH1, DDX39B, DPYSL2, DSTN, EEF1A1, EEF1D, EEF2, EFEMP1, EFEMP2, EFNA1, EGFR, EIF4B, EIF5A, ENO1, EPYC, ERP29, ERP44, EZR, FABP5, FBLN1, FBLN7, FKBP10, FKBP9, FLNB, FLNC, FRZB, FSCN1, FUBP1, GANAB, GAPDH, GDF6, GDI1, GDI2, GOLIM4, GOT2, GPI, GRN, GSN, GSTM2, GSTP1, HAPLN3, HDGF, HMGB1, HNRNPA1, HNRNPA2B1, HNRNPA3, HNRNPD, HNRNPK, HSP90AA1, HSP90AB1, HSP90B1, HSPA1B, HSPA5, HSPA8, HSPE1, IDH1, IGFBP3, IGFBP4, IGFBP6, IGFBP7, INHBA, LASP1, LDHA, LDHB, LECT2, LGALS1, LMNB1, LOXL3, LTBP4, LTF, MAP4, MDH1, ME1, MIF, MMP3, MSN, MYL6, NAGA, NEK11, NID2, NME2, NPTX2, NUCB2, NUCKS1, NUCLEOLIN, OAT, OGN, P4HA2, P4HB, PARK7, PCBP1, PCMT1, PCOLCE, PDGFRL, PDIA3, PDIA4, PDIA6, PEBP1, PFN1, PGAM1, PGD, PGK1, PGLYRP1, PGM1, PGM3, PKM, PLAUR, PLCD1, PLEC, PLOD1, PLOD2, PLOD3, PNP, PPIA, PPIB, PRDX1, PRDX2, PRDX4, PRDX5, PRDX6, PRG4, PRKCSH, PTMA, PTMS, PYGL, QSOX1, RAN, RARRES2, RBMX, RBP4, RCN1, RCN3, RNASE4, RPL10A, RPL12, RPLP2, RPS12, RPS18, RPS21, RPS27A, RPS28, RPSA, RRBP1, RUSC1, S100A1, S100A4, SCIN, SCRG1, SCUBE3, SERPINB1, SERPINE1, SERPINE2, SERPINH1, SET, SFPQ, SH3BGRL3, SMOC1, SOD1, SOD3, SPON1, SRPX2, SRSF1, SRSF2, ST13, SUMO2, TALDO1, TARS1, THBS1, THBS4, TIMP1, TIMP2, TKT, TNFRSF11B, TNFRSF12A, TNFRSF6B, TPI1, TPM3, TPT1, TWSG1, TXN, TXNDC5, UBA1, UBE2N, UGP2, VCAM1, VIM, VIT, WDR1, YBX1, YIPF3, YWHAB, YWHAE, YWHAG, YWHAH, YWHAQ, YWHAZ, ZFR2

Column: mmc7.xlsx-Bovine_C-Unnamed_2; mmc5.xlsx-Fig_3_Bovine_clusters-Unnamed_9
Caption: Multimedia component 7
Genes (51): ADAMTSL4, ADM, AHSG, ANGPTL1, APOD, APP, C1R, C1S, CD9, CFB, CFI, CHI3L1, CHST11, CLEC11A, COL15A1, COL1A1, COL1A2, COL3A1, CSPG4, ENPP2, FBN1, FBN2, FN1, FSTL1, GAS6, GPC1, H1-3, H2AZ1, HAPLN1, HP, LAMC1, MATN1, MATN3, MATN4, MIA, MMP9, OLFML3, PAM, PTGDS, S100A2, SERPING1, SPP1, SUSD5, TGFB2, THBS2, TNC, VCAN, VEZF1, XYLT1, ZNF74, ZXDC

Column: mmc7.xlsx-Bovine_C-Unnamed_3; mmc5.xlsx-Fig_3_Bovine_clusters-Unnamed_10
Caption: Multimedia component 7
Genes (27): APOE, BGN, CNMD, COL12A1, COL2A1, COL9A1, ELN, FMOD, GALNT2, HTRA1, ITM2B, LOX, LUM, MFAP2, MGP, MMP2, NPC2, NUCB1, ORM1, PROS1, PXYLP1, SCUBE2, SCYL1, SDF4, SPARC, STC2, VEGFA

Column: mmc7.xlsx-Bovine_C-Unnamed_4; mmc5.xlsx-Fig_3_Bovine_clusters-Unnamed_7
Caption: Multimedia component 7
Genes (20): ALYREF, ANXA1, ANXA2, B2M, CCDC80, CLU, DAG1, ECM1, H2BC18, H3-7, IGFBP5, LCN2, LTBP1, LTBP2, MAN1A1, MMP1, MMP14, NT5E, RPS19, SEMA3C

Column: mmc7.xlsx-Bovine_C-Unnamed_5; mmc5.xlsx-Fig_3_Bovine_clusters-Unnamed_8
Caption: Multimedia component 7
Genes (14): ATP5F1A, BMP1, CKAP4, CLSTN1, COL6A1, COL6A2, CPXM1, H4C4, LGALS3, LMNA, LMNB2, RPS3, TMA7, VASN

Column: mmc7.xlsx-Bovine_C-Unnamed_6
Caption: Multimedia component 7
Genes (9): C1QC, COL11A1, EDIL3, LAMA4, LOXL2, MFGE8, PLXDC2, SDC4, SMOC2

Column: mmc7.xlsx-Bovine_C-Unnamed_7
Caption: Multimedia component 7
Genes (5): COL11A2, COL14A1, COL5A1, EMILIN1, MELTF

Column: mmc7.xlsx-Bovine_IC-Unnamed_1; mmc5.xlsx-Fig_3_Bovine_clusters-Unnamed_12
Caption: Multimedia component 7
Genes (152): ABI3BP, ACTA2, AEBP1, AHNAK, ARCN1, ATP10A, B4GALT4, BMP1, C3, C4A, C9, CALU, CCN1, CCN2, CD14, CGREF1, CHADL, CILP2, CKAP4, CLEC3A, CLEC3B, CLSTN1, CLTA, CNMD, COL11A1, COL12A1, COL16A1, COL6A1, COL6A2, COL6A3, COL9A2, COPB2, COPE, CPXM1, CTHRC1, CTSV, CYTL1, DAG1, DCN, EEF1A1, EEF2, EFEMP1, EFEMP2, EFNA1, EGFR, EPYC, ERP44, FABP5, FBLN7, FKBP10, FKBP9, FLNB, FRZB, GANAB, GDI2, GLG1, GOLIM4, GRN, GSN, HMGB1, HNRNPA1, HNRNPA2B1, HNRNPA3, HNRNPD, HNRNPK, HSP90B1, HSPA5, HSPE1, HTRA1, IDH1, IGF2, IGFBP3, IGFBP6, IGFBP7, INHBA, LECT2, LGALS3, LMNA, LMNB1, LMNB2, LOXL3, LTF, MAN1A1, MAP4, MFAP2, MIF, MMP3, MYL6, NAGA, NUCB2, NUCLEOLIN, OGN, P4HA2, P4HB, PCOLCE, PDGFRL, PDIA3, PDIA6, PGLYRP1, PLAUR, PLOD1, PLOD2, PLOD3, PPIB, PRDX1, PRDX4, PRDX6, PRG4, PRKCSH, PTMA, QSOX1, RARRES2, RBMX, RCN1, RCN3, RNASE4, RPL12, RPLP2, RPS18, RPS21, RPS28, RPS3, RPSA, RRBP1, SCIN, SCYL1, SERPINE1, SERPINE2, SERPINH1, SET, SFPQ, SMOC1, SOD3, SPARC, SPON1, SRPX2, SRSF1, SRSF2, THBS1, THBS4, TIMP1, TIMP2, TMA7, TNFRSF11B, TNFRSF12A, TPM3, TXNDC5, UGP2, VASN, VIT, YBX1, ZFR2

Column: mmc7.xlsx-Bovine_IC-Unnamed_2; mmc5.xlsx-Fig_3_Bovine_clusters-Unnamed_13
Caption: Multimedia component 7
Genes (75): ADAMTSL4, ADM, ALDH9A1, ANGPTL1, APOD, APP, BGN, C1R, C1S, CD9, CFB, CFI, CHI3L1, CHST11, CLU, COL12A1, COL14A1, COL15A1, COL1A1, COL1A2, COL3A1, COL5A1, COL9A1, CTSB, ECM1, EDIL3, EMILIN1, ENPP2, FBN1, FBN2, FMOD, FN1, FSTL1, GAPDH, GAS6, GPC1, H1-3, HP, IGFBP4, IGFBP5, LAMC1, LOX, LOXL2, LTBP1, LTBP2, LTBP4, LUM, MATN1, MIA, MMP1, MMP14, MMP9, NT5E, NUCB1, OLFML3, ORM1, PTGDS, PTX3, PXYLP1, S100A2, SCUBE2, SDF4, SERPING1, SPP1, STC2, SUSD5, THBS2, TNC, VCAM1, VCAN, VEGFA, VEZF1, XYLT1, ZNF74, ZXDC

Column: mmc7.xlsx-Bovine_IC-Unnamed_3; mmc5.xlsx-Fig_3_Bovine_clusters-Unnamed_14
Caption: Multimedia component 7
Genes (56): ACTN4, AK1, AKR1A1, ALDOA, ALDOC, ANP32A, ANXA8, ARHGDIA, BLVRB, C1QB, CALM1, CAPN2, CFL1, DBI, EEF1D, ENO1, FLNC, FSCN1, FUBP1, GDI1, GPI, GSTP1, HSP90AA1, HSP90AB1, LDHA, LDHB, ME1, PGAM1, PGD, PGK1, PGM1, PGM3, PKM, PLEC, PNP, PPIA, PRDX2, PRDX5, PTMS, RUSC1, S100A1, S100A4, SH3BGRL3, SOD1, ST13, TARS1, TKT, TPI1, TPT1, TXN, YIPF3, YWHAB, YWHAE, YWHAG, YWHAQ, YWHAZ

Column: mmc7.xlsx-Bovine_IC-Unnamed_4; mmc5.xlsx-Fig_3_Bovine_clusters-Unnamed_15
Caption: Multimedia component 7
Genes (34): ACTB, ACTR3, CALR, CHAD, CNPY2, DDAH1, DPYSL2, EIF4B, EIF5A, ERP29, FBLN1, GREM1, GSTM2, HDGF, HSPA1B, HSPA8, LASP1, MDH1, NME2, NUCKS1, PARK7, PCBP1, PCMT1, PDIA4, PEBP1, PYGL, RAN, RPL10A, RPS12, SCUBE3, SUMO2, TALDO1, TWSG1, VIM

Column: mmc7.xlsx-Bovine_IC-Unnamed_5; mmc5.xlsx-Fig_3_Bovine_clusters-Unnamed_16
Caption: Multimedia component 7
Genes (18): C1QC, CAPG, CHRDL2, CLEC11A, CLIC4, COL11A2, DSTN, EZR, HAPLN1, HAPLN3, LAMA4, LGALS1, MATN3, MATN4, MMP2, MSN, SMOC2, TGFB2

Column: mmc7.xlsx-Bovine_IC-Unnamed_6; mmc5.xlsx-Fig_3_Bovine_clusters-Unnamed_17
Caption: Multimedia component 7
Genes (16): AHSG, APOE, B2M, COL2A1, COL9A3, COMP, CSPG4, GALNT2, ITM2B, MELTF, MGP, NID2, NPC2, PAM, PLXDC2, TNFRSF6B

Column: mmc7.xlsx-Bovine_IC-Unnamed_7
Caption: Multimedia component 7
Genes (6): GOT2, MATN2, MFGE8, RBP4, SERPINB1, WDR1

Column: mmc7.xlsx-Bovine_IC-Unnamed_8
Caption: Multimedia component 7
Genes (7): ATP5F1A, FUT1, H2AC14, H2AC6, H2BC18, H3-7, SOD2

Column: mmc7.xlsx-Bovine_IC-Unnamed_9
Caption: Multimedia component 7
Genes (5): ACAN, GDF6, H4C4, LCN2, UBE2N

Column: mmc7.xlsx-Bovine_IC-Unnamed_10
Caption: Multimedia component 7
Genes (5): ALYREF, CCDC80, H2AZ1, SCRG1, YWHAH

Column: mmc7.xlsx-Bovine_CD-Unnamed_1; mmc5.xlsx-Fig_3_Bovine_clusters-Unnamed_19
Caption: Multimedia component 7
Genes (253): ACAN, ACTA2, ACTB, ACTN4, ACTR3, AEBP1, AHNAK, AK1, AKR1A1, ALDH9A1, ALDOA, ALDOC, ANGPTL1, ANP32A, ANXA8, APOE, ARCN1, ARHGDIA, ATP10A, B4GALT4, BLVRB, C1QB, C3, C4A, C9, CALM1, CALR, CALU, CAPN2, CCN2, CD109, CD14, CFL1, CGREF1, CHAD, CHADL, CHRDL2, CILP2, CLEC11A, CLEC3A, CLEC3B, CLIC4, CNMD, CNPY2, COL11A1, COL11A2, COL12A1, COL14A1, COL16A1, COL5A1, COL9A2, COMP, COPB2, COPE, CPXM1, CTHRC1, CTSV, CYTL1, DBI, DCN, DDAH1, DDX39B, DPYSL2, DSTN, EDIL3, EEF1A1, EEF1D, EEF2, EFEMP1, EFEMP2, EIF4B, EIF5A, EMILIN1, ENO1, EPYC, ERP29, ERP44, EZR, FABP5, FBLN7, FKBP10, FKBP9, FLNB, FLNC, FMOD, FRZB, FSCN1, FUBP1, GALNT2, GANAB, GAPDH, GDI1, GDI2, GOLIM4, GPI, GREM1, GRN, GSTM2, GSTP1, HDGF, HNRNPA1, HNRNPA2B1, HNRNPA3, HNRNPD, HNRNPK, HSP90AA1, HSP90AB1, HSP90B1, HSPA1B, HSPA5, HSPA8, HTRA1, IDH1, IGFBP5, IGFBP6, IGFBP7, LAMA4, LASP1, LDHA, LDHB, LECT2, LGALS1, LOXL2, LOXL3, LTBP4, LTF, LUM, MAP4, MATN1, MATN2, MATN4, MDH1, ME1, MELTF, MIF, MMP1, MMP14, MSN, NAGA, NEK11, NID2, NME2, NT5E, NUCB1, NUCB2, NUCKS1, NUCLEOLIN, OGN, ORM1, P4HA2, P4HB, PARK7, PCBP1, PCMT1, PCOLCE, PDGFRL, PDIA4, PDIA6, PEBP1, PFN1, PGAM1, PGD, PGK1, PGLYRP1, PGM1, PGM3, PKM, PLAUR, PLCD1, PLEC, PLOD2, PLOD3, PNP, PPIA, PPIB, PRDX1, PRDX2, PRDX4, PRDX5, PRDX6, PRG4, PRKCSH, PTMA, PTMS, PXYLP1, PYGL, QSOX1, RAN, RARRES2, RBP4, RCN1, RCN3, RNASE4, RPL10A, RPL12, RPLP2, RPS12, RPS18, RPS21, RPS27A, RPS28, RPSA, RRBP1, RUSC1, S100A1, S100A4, SCIN, SCUBE2, SCUBE3, SCYL1, SDC4, SDF4, SERPINE2, SERPINH1, SET, SFPQ, SH3BGRL3, SMOC1, SMOC2, SOD1, SOD3, SRSF1, SRSF2, ST13, STC2, SUMO2, TALDO1, TARS1, THBS1, THBS2, THBS4, TKT, TPI1, TPM3, TPT1, TWSG1, TXN, TXNDC5, UBA1, UBE2N, UGP2, VCAM1, VCAN, VIM, VIT, WDR1, YIPF3, YWHAB, YWHAE, YWHAG, YWHAQ, YWHAZ, ZFR2

Column: mmc7.xlsx-Bovine_CD-Unnamed_2; mmc5.xlsx-Fig_3_Bovine_clusters-Unnamed_20
Caption: Multimedia component 7
Genes (43): ALYREF, ANXA1, B2M, BMP1, CKAP4, CLTA, CLU, COL6A1, COL6A2, COL6A3, CTSB, DAG1, FBN1, FN1, GDF6, H4C4, HMGB1, HSPE1, IGF2, ITM2B, LGALS3, LMNA, LMNB1, LMNB2, MAN1A1, MATN3, MFGE8, MYL6, NPC2, OAT, PDIA3, RBMX, RPS19, RPS3, SERPINE1, SOD2, TGFB2, TIMP1, TIMP2, TMA7, TNFRSF12A, VASN, YBX1

Column: mmc7.xlsx-Bovine_CD-Unnamed_3; mmc5.xlsx-Fig_3_Bovine_clusters-Unnamed_21
Caption: Multimedia component 7
Genes (37): ADAMTSL4, AHSG, APOD, APP, C1R, C1S, CCDC80, CD9, CHI3L1, CHST11, COL1A2, COL3A1, EFNA1, FBN2, FSTL1, GAS6, GPC1, GSN, H1-3, H2AC14, H2AC6, H2AZ1, H2BC18, IGFBP3, LOX, MIA, MMP9, NPTX2, OLFML3, PAM, PTX3, S100A2, SCRG1, VEZF1, XYLT1, ZNF74, ZXDC

Column: mmc7.xlsx-Bovine_CD-Unnamed_4; mmc5.xlsx-Fig_3_Bovine_clusters-Unnamed_22
Caption: Multimedia component 7
Genes (34): ADM, BGN, C1QA, C1QC, CCN1, CFI, CLSTN1, COL12A1, COL15A1, COL1A1, COL2A1, COL9A1, COL9A3, CSPG4, EGFR, ELN, ENPP2, HAPLN1, HAPLN3, HP, IGFBP4, MFAP2, MGP, MMP2, PLOD1, PLXDC2, SCG5, SERPINB1, SERPING1, SPARC, SRPX2, SUSD5, TNC, YWHAH

Column: mmc7.xlsx-Bovine_CD-Unnamed_5
Caption: Multimedia component 7
Genes (13): ANXA2, CFB, ECM1, H3-7, LAMC1, LCN2, LTBP1, LTBP2, PTGDS, SPON1, SPP1, TNFRSF6B, VEGFA

Column: mmc7.xlsx-Bovine_CD-Unnamed_6
Caption: Multimedia component 7
Genes (5): ABI3BP, ATP5F1A, FBLN1, MMP3, TNFRSF11B

Column: mmc7.xlsx-Bovine_CD-Unnamed_7
Caption: Multimedia component 7
Genes (5): GLG1, GOT2, INHBA, PROS1, SULF2

Column: mmc7.xlsx-Bovine_ICD-Unnamed_1
Caption: Multimedia component 7
Genes (230): ABI3BP, ACAN, ACTA2, ACTB, ACTR3, AEBP1, AHNAK, AK1, ANGPTL1, ANXA1, ANXA2, ANXA8, APOE, ARCN1, ATP10A, B2M, B4GALT4, BGN, BMP1, C1QB, C3, C4A, C9, CALM1, CALR, CALU, CCN1, CD14, CHAD, CHADL, CILP2, CKAP4, CLEC11A, CLEC3A, CLEC3B, CLTA, CLU, CNMD, CNPY2, COL11A1, COL11A2, COL12A1, COL14A1, COL16A1, COL3A1, COL5A1, COL6A1, COL6A2, COL6A3, COL9A2, COMP, COPB2, COPE, CPXM1, CSPG4, CTHRC1, CTSV, CYTL1, DAG1, DCN, DDAH1, EEF1A1, EEF1D, EEF2, EFEMP2, EIF4B, EMILIN1, EPYC, ERP29, ERP44, FABP5, FBLN7, FKBP10, FKBP9, FLNB, FLNC, FMOD, FRZB, GANAB, GAPDH, GDF6, GDI2, GLG1, GOLIM4, GOT2, GREM1, GRN, GSTM2, HDGF, HMGB1, HNRNPA1, HNRNPA2B1, HNRNPA3, HNRNPD, HNRNPK, HP, HSP90B1, HSPA1B, HSPA5, HSPA8, HSPE1, HTRA1, IDH1, IGF2, IGFBP5, IGFBP6, IGFBP7, INHBA, ITM2B, LAMA4, LASP1, LCN2, LECT2, LGALS1, LGALS3, LMNA, LMNB1, LMNB2, LOXL2, LOXL3, LTBP2, LTBP4, LTF, LUM, MAN1A1, MAP4, MATN1, MATN2, MDH1, MELTF, MFGE8, MIF, MMP1, MMP14, MMP3, MYL6, NAGA, NID2, NME2, NPC2, NUCB1, NUCB2, NUCKS1, NUCLEOLIN, OAT, OGN, P4HA2, P4HB, PCBP1, PCMT1, PCOLCE, PDGFRL, PDIA3, PDIA4, PDIA6, PGLYRP1, PLAUR, PLCD1, PLEC, PLOD2, PLOD3, PPIB, PRDX1, PRDX4, PRG4, PRKCSH, PTMA, PTMS, PYGL, QSOX1, RAN, RARRES2, RBMX, RBP4, RCN1, RCN3, RNASE4, RPL10A, RPLP2, RPS12, RPS18, RPS19, RPS21, RPS28, RPS3, RPSA, RRBP1, S100A1, S100A4, SCIN, SCUBE3, SCYL1, SDC4, SDF4, SERPINE1, SERPINE2, SERPINH1, SET, SFPQ, SMOC1, SMOC2, SOD3, SPON1, SRSF1, SRSF2, SUMO2, TGFB2, THBS1, THBS2, THBS4, TIMP1, TIMP2, TMA7, TNFRSF11B, TNFRSF12A, TNFRSF6B, TPM3, TWSG1, TXNDC5, UGP2, VASN, VCAM1, VCAN, VEGFA, VIM, VIT, WDR1, YBX1, ZFR2, ZXDC

Column: mmc7.xlsx-Bovine_ICD-Unnamed_2; mmc5.xlsx-Fig_3_Bovine_clusters-Unnamed_26
Caption: Multimedia component 7
Genes (55): ADAMTSL4, ADM, APOD, APP, CCN2, CD109, CD9, CHST11, CLSTN1, COL12A1, COL1A1, COL1A2, COL2A1, COL9A1, COL9A3, EFNA1, ENPP2, FBLN1, FBN1, FSTL1, GALNT2, GAS6, GPC1, GSN, HAPLN1, HAPLN3, IGFBP3, LAMC1, LOX, LTBP1, MFAP2, MGP, MIA, MMP2, MMP9, NPTX2, NT5E, OLFML3, PAM, PLXDC2, PNP, PRDX6, PROS1, PTGDS, PTX3, S100A2, SCRG1, SCUBE2, SERPING1, SPARC, SRPX2, STC2, TNC, XYLT1, YWHAH

Column: mmc7.xlsx-Bovine_ICD-Unnamed_3; mmc5.xlsx-Fig_3_Bovine_clusters-Unnamed_25
Caption: Multimedia component 7
Genes (50): ACTN4, AKR1A1, ALDOA, ALDOC, ANP32A, ARHGDIA, BLVRB, CAPN2, CFI, CFL1, DBI, DPYSL2, DSTN, EIF5A, ENO1, GDI1, GPI, GSTP1, HSP90AA1, HSP90AB1, LDHA, LDHB, ME1, PARK7, PEBP1, PGAM1, PGD, PGK1, PGM1, PGM3, PKM, PPIA, PRDX2, RPL12, RUSC1, SH3BGRL3, SOD1, ST13, TALDO1, TARS1, TKT, TPI1, TPT1, TXN, UBE2N, YWHAB, YWHAE, YWHAG, YWHAQ, YWHAZ

Column: mmc7.xlsx-Bovine_ICD-Unnamed_4; mmc5.xlsx-Fig_3_Bovine_clusters-Unnamed_27
Caption: Multimedia component 7
Genes (15): C1QA, C1QC, C1R, C1S, CCDC80, CHI3L1, CLIC4, COL15A1, ELN, H1-3, H2AZ1, H2BC18, H3-7, SPP1, SUSD5

Column: mmc7.xlsx-Bovine_ICD-Unnamed_5
Caption: Multimedia component 7
Genes (11): ALYREF, ATP5F1A, CFB, DDX39B, ECM1, FN1, H4C4, MATN3, NEK11, RPS27A, SEMA3C

Column: mmc7.xlsx-Bovine_ICD-Unnamed_6
Caption: Multimedia component 7
Genes (11): AHSG, CAPG, EGFR, EZR, FSCN1, H2AC14, H2AC6, SOD2, UBA1, YIPF3, ZNF74

Column: mmc7.xlsx-Bovine_ICD-Unnamed_7
Caption: Multimedia component 7
Genes (10): CHRDL2, CTSB, EDIL3, EFEMP1, IGFBP4, MATN4, ORM1, PFN1, SCG5, SERPINB1

Column: mmc7.xlsx-Bovine_ICD-Unnamed_8
Caption: Multimedia component 7
Genes (7): ALDH9A1, CGREF1, FBN2, FUT1, PLOD1, PXYLP1, TMSB4X

Column: mmc7.xlsx-Bovine_ICD-Unnamed_9
Caption: Multimedia component 7
Genes (5): FUBP1, MSN, PRDX5, SULF2, VEZF1

Column: mmc7.xlsx-Human_Control-Unnamed_1; mmc5.xlsx-Fig_4_Human_clusters-Unnamed_1
Caption: Multimedia component 7
Genes (176): A2M, ABI3BP, ACAN, AEBP1, AMBP, ANG, ANGPTL7, ANXA5, APCS, APOC1, APOE, B2M, BGN, C1QA, C1QB, C1QC, C1R, C1S, C3, C4B, CASP14, CAT, CCL14, CCL2, CCL20, CCL5, CCN5, CD109, CFB, CFD, CFH, CFHR1, CFP, CHAD, CHI3L1, CHI3L2, CHRDL2, CHST3, CILP, CILP2, CLEC3B, CLSTN1, CLU, COL11A1, COL12A1, COL14A1, COL15A1, COL16A1, COL18A1, COL1A2, COL2A1, COL3A1, COL5A1, COL6A1, COL6A2, COL6A3, COL9A1, COL9A2, COL9A3, COMP, CP, CPE, CRIP1, CRTAC1, CSPG4, CST3, CTHRC1, CTSD, CXCL12, CXCL8, DCN, DEFA1, DNAJC3, DPT, DSC3, ECM1, EFEMP1, EFEMP2, EFNA1, EMILIN1, FBLN1, FBLN7, FBN1, FGA, FMOD, FN1, FSTL1, GALNT2, GDF10, GOLM1, GPX3, H2BC18, H3-3A, HAPLN1, HSPG2, ICAM1, IGFBP2, IGFBP6, IGFBP7, IGLL5, INHBA, KPRP, LCN2, LECT2, LOX, LRP1, LTBP1, LTBP2, LTBP3, LUM, LYZ, MAN1A1, MATN2, MELTF, MFGE8, MGP, MIA, MMP10, MMP14, MMP2, MMP3, MSN, MYOC, NPC2, NUCB1, OGN, OMD, PAM, PAPOLA, PCLO, PCOLCE, PCOLCE2, PKP1, PLG, PLXDC2, POF1B, PPARD, PPBP, PPIC, PRG4, PRSS1, QSOX1, RARRES2, RBP4, RCN3, RNASE1, RNASE4, SAA1, SCRG1, SDC4, SDF4, SERPINA1, SERPINA3, SERPINA5, SERPINB12, SERPINE1, SERPINF1, SERPING1, SLC60A2, SLPI, SOD3, SPARC, STC2, SUSD5, TGFBI, THBS1, THBS4, TIMP2, TNXB, ULBP2, VASN, VCAM1, VTN, XYLT1, YWHAE, ZBTB18

Column: mmc7.xlsx-Human_Control-Unnamed_2; mmc5.xlsx-Fig_4_Human_clusters-Unnamed_2
Caption: Multimedia component 7
Genes (140): ACTA2, ACTB, AHNAK, AK1, AKR1A1, AKR1B1, ALDOA, ALDOC, ANGPTL2, ARHGDIA, ASS1, BCAT1, CALM3, CAP1, CAPG, CCN1, CCN2, CD55, CFL1, CLIC1, CLIC4, COL5A2, CRYZ, CTSB, CTSL, CTSS, DBI, DCD, DDAH1, DSG1, DSP, DSTN, ECRG4, EEF2, EIF4A1, ENO1, EZR, FABP3, FDPS, FGFBP2, FLG2, FLNA, FNDC1, FSCN1, FTH1, FTL, GAPDH, GDI1, GDI2, GLO1, GLOD4, GNPDA1, GPI, GSN, GSTO1, GSTP1, GYG1, HAL, HBA1, HEXB, HNRNPA2B1, HNRNPD, HNRNPK, HSP90AA1, HSP90B1, HSPA8, HTRA1, IDH1, IGFBP3, IGFBP5, IQGAP1, ISLR, ITIH5, JUP, LDHA, LDHB, LGALS1, MATN3, MDH1, ME1, MIF, MMP1, MRPL38, MYH9, MYL12B, NAMPT, NBL1, NME1, NQO2, ORM1, P4HB, PARK7, PCMT1, PEBP1, PFN1, PGAM1, PGK1, PGM1, PKM, PLS3, PPIA, PPIB, PRDX1, PRDX5, PRDX6, PSAP, RNH1, RPL10A, RPS28, S100A11, SELENBP1, SEMA3A, SEMA3D, SERPINB1, SERPINE2, SERPINI1, SH3BGRL, SH3BGRL3, SKP1, SOD1, TALDO1, TGFB1, TGM1, TIMP1, TKT, TNC, TNFRSF12A, TPI1, TSSK4, TUBA1A, TXN, UGP2, VCL, VIM, WARS1, WDR1, YWHAB, YWHAG, YWHAQ, YWHAZ

Column: mmc7.xlsx-Human_Control-Unnamed_3; mmc5.xlsx-Fig_4_Human_clusters-Unnamed_3
Caption: Multimedia component 7
Genes (55): ACTN4, ANXA2, CALML5, CALR, CALU, CCDC80, CD44, CLEC3A, COL10A1, CSTB, CYTL1, EDIL3, EEF1A1, EEF1G, FRZB, GBE1, H1-3, HBB, HSP90AB1, HSPA1B, HSPA5, HSPB1, HSPE1, LMNA, LMNB2, MMP13, MSMP, MYL6, PDIA3, PDIA4, PDIA6, PLA2G2A, PLEC, PNP, POSTN, PRDX4, PRKCSH, PSMA4, PSMA7, PYGB, RCN1, S100A13, S100A6, SMOC1, SMOC2, SOD2, SPP1, SRPX2, TGM3, TNFAIP6, TNFRSF11B, TXNDC5, UBA52, UBE2V1, VCP

Column: mmc7.xlsx-Human_Control-Unnamed_4; mmc5.xlsx-Fig_4_Human_clusters-Unnamed_4
Caption: Multimedia component 7
Genes (19): ANXA1, APOA1, APOD, CDH1, CFI, F13A1, FABP5, GOT2, H2AZ2, H4C1, HP, HPX, ITIH4, LGALS3, OLFML1, PTX3, SAA4, SBSN, VIT

Column: mmc7.xlsx-Human_Control-Unnamed_5
Caption: Multimedia component 7
Genes (5): ARG1, CSF1, DSC1, LGALS7, NUCB2

Column: mmc7.xlsx-Human_Control-Unnamed_6
Caption: Multimedia component 7
Genes (5): CDSN, CEP152, FLG, HRNR, PRDX2

Column: mmc7.xlsx-Human_C-Unnamed_1; mmc5.xlsx-Fig_4_Human_clusters-Unnamed_9
Caption: Multimedia component 7
Genes (121): ABI3BP, ACAN, ACTA2, AGRN, AK1, AKR1B1, APOC1, APOE, B2M, BGN, C1R, C1S, CAP1, CAPG, CCL20, CCL5, CD44, CDH1, CDSN, CFB, CILP, CILP2, CLIC1, CLIC4, COL10A1, COL12A1, COL16A1, COL1A1, COL2A1, COL3A1, COL6A3, CST3, CSTB, CTHRC1, CTSL, CTSZ, CXCL8, DCN, DNAJC3, ECM1, ECRG4, EDIL3, EEF1A1, EFEMP1, EMILIN1, FAP, FBN1, FGFBP2, FMOD, FNDC1, GANAB, GLO1, GOLM1, GRN, H2AZ2, H2BC18, H3-3A, H4C1, HAPLN1, HBA1, HEXB, HNRNPD, HSP90AA1, HSPA8, HSPG2, HTRA1, ICAM1, IGFBP7, IQGAP1, LGALS1, LMNA, LMNB2, LRP1, LUM, MAN1A1, MATN2, MATN3, MFGE8, MGP, MMP1, MMP10, MMP13, MMP14, MMP2, MMP3, MRPL38, MSMP, MYH9, MYL6, NAMPT, PDIA4, PLA2G2A, PRDX1, PRDX2, PRELP, PSMA4, PTX3, RCN1, S100A11, S100A6, SAA4, SEMA3A, SERPINA5, SERPINE2, SH3BGRL3, SLC60A2, SLPI, SMOC1, SMOC2, SOD2, SRGN, SUSD5, TNC, TNFAIP6, TUBA1A, TXNDC5, UBA52, UGP2, VIT, VTN, WDR1

Column: mmc7.xlsx-Human_C-Unnamed_2; mmc5.xlsx-Fig_4_Human_clusters-Unnamed_6
Caption: Multimedia component 7
Genes (91): AEBP1, AHNAK, ANG, ANGPTL2, APCS, APOA1, C1QA, C4B, CALML5, CCL14, CCN5, CFD, CFH, CFP, CHAD, CHI3L1, CHST3, CLEC3A, CLEC3B, CLSTN1, COL11A1, COL11A2, COL14A1, COL18A1, COL6A1, COL9A1, COL9A3, CP, CRIP1, CRTAC1, CSF1, CSPG4, CXCL12, CYTL1, DEFA1, DPT, DSC3, EFEMP2, EFNA1, FGA, FN1, GALNT2, GLOD4, GPX3, IGFBP2, IGFBP5, IGFBP6, IGLL5, ISLR, LECT2, LOX, LTBP2, LTBP3, LYZ, ME1, MIA, MSN, NUCB1, OGN, OMD, PCOLCE, PGM1, PLG, PPARD, PPIC, PRDX5, PRG4, RARRES2, RBP4, RCN3, RNASE1, RNASE4, RPS28, SAA1, SCRG1, SDC4, SDF4, SERPINA1, SERPINA3, SERPINE1, SERPINF1, SERPING1, SOD3, SPARC, STC2, TGFBI, THBS4, TIMP2, UBE2V1, XYLT1, ZBTB18
